Paper: PMC10819348
Source: Rummagene, which extracts columns of genes from supplementary tables. Genes are given as human symbols even where the study used another organism, and not in the table's order.

Column: pharmaceutics-16-00090.nxml-Table_1-Formulation_Code
Genes (6): ATP5PF, F2, F3, F5, F7, F8
